Paper: PMC11913677
Gene lists read by software from the paper's tables and supplementary files (Rummagene). Names were converted to human gene symbols, whatever the organism studied; row order is not kept.

Column: fonc-15-1555270.nxml-Table_1-Target_genes
Genes (8): CCN1 KLF7 MAP2K4 MIEN1 MTDH MUC1 PTEN RASAL2
